Gene lists read by software from the paper's tables and supplementary files (Rummagene). Names were converted to human gene symbols, whatever the organism studied; row order is not kept.

Genes (15): CDK12, EGFR, PTCH1, PKD1, NF1, ARID2, TP53, CREBBP, ARID1A, KRAS, MTOR, THADA, ALK, BRCA1, PIK3CA
Column: 12890_2022_Article_2248.nxml--Variable
Caption: model further showed that the KRAS mutation was an independent prognostic for PSC (Table **4**)  Multivariate survival analysis of gene mutationTP53PKD1THADARB1 single copy deletionKRASPIK3CAEGFRNF1PTCH1BRCA1ARID1AMTORCREBBPARID2ALKCDK12EMLA4-ALKfusion

Paper: PMC9710017
